Paper: PMC9705790
Gene lists read by software from the paper's tables and supplementary files (Rummagene). Names were converted to human gene symbols, whatever the organism studied; row order is not kept.

Column: fphar-13-1027112.pdf-2-Symbol
Genes (12): CASP3, CYP19A1, AR, ACE, ESR1, BCHE, EGFR, EPHX2, CDK2, ELANE, CA2, DPP4

Column: fphar-13-1027112.pdf-2-Symbol_1
Genes (12): ACHE, ADH1C, ADH1B, BACE1, ACSL1, AKR1B1, ARG1, CCNA2, ALDH2, ACTA2, BTK, AHCY

Column: fphar-13-1027112.pdf-3-Symbol
Genes (30): KDR, PARP1, MET, PIK3CG, FABP4, MMP2, PPARA, MMP1, LGALS3, F10, NR3C1, ESR2, PTGS1, F2, MAPK8, PTPN1, HMGCR, MAPK14, NR3C2, MMP9, NR1H4, HSP90AA1, PGR, NR1H2, KIT, HSD11B1, MMP3, GSK3B, JAK2, PPARG

Column: fphar-13-1027112.pdf-3-Symbol_1
Genes (29): CDK6, HK1, CSF2, EGF, CYP1A1, GABRA2, CHRM1, HDAC8, GRIA2, FLT4, G6PC1, FLT1, FOLH1, F7, CYP1A2, CES1, GABRA1, COL7A1, CDKN1A, CSNK2A1, CHI3L1, CHRM2, CHEK1, GLUL, COL1A1, FOS, DHODH, CHRM3, GSR

Column: fphar-13-1027112.pdf-4-Symbol
Genes (29): INSR, FGFR1, HMOX1, SHBG, IGF1R, MAPK1, CTSD, GCK, MMP7, BCL2L1, MAPK10, NOS2, GSTP1, AKT1, MDM2, RARA, ABL1, MME, GSTM1, MAP2K1, IGF1, ADAM17, VDR, RBP4, CYP2C9, MMP8, PDE4D, NR1I2, PDE5A

Column: fphar-13-1027112.pdf-4-Symbol_1
Genes (29): RAF1, SREBF1, IL1B, PRKCD, NR1I3, RARB, SYK, SLC2A4, RXRA, LCK, SP1, PIM1, TGFB1, TNF, PTGS2, PRKACA, PRKCE, SLC2A1, IL2, LYZ, PYGL, KIF11, PPARD, ITGAL, MIF, PLK1, MMP12, MYC, MAOB

Column: fphar-13-1027112.pdf-5-Symbol
Genes (7): TGFBR1, SRC, PIK3R1, THRB, PLA2G2A, PTPN11, REN

Column: Table4.xlsx-Sheet1-Unnamed_2; Table2.xlsx-Sheet1-Unnamed_2
Caption: Click here for additional data file
Genes (15): TNF, CASP3, SRC, BCL2L1, FOS, MYC, PPARG, IL1B, EGF, HSP90AA1, MAPK1, IGF1, EGFR, TP53, AKT1

Column: fphar-13-1027112.nxml--Symbol
Caption: compounds and liver and kidney injury were obtained by Venn (detailed targets provided in **Table 2**)  The detail gene name of potential targets of AO in the treatment of PIH and AO toxic compounds induced hepato-nephrotoxicityACHEACSL1ACTA2ADH1BADH1CAHCYAKR1B1ALDH2ARG1BACE1BTKCCNA2CDK6CDKN1ACES1CHEK1CHI3L1CHRM1CHRM2CHRM3COL1A1COL7A1CSF2CSNK2A1CYP1A1CYP1A2DHODHEGFF7FLT1FLT4FOLH1FOSG6PC1GABRA1GABRA2GLULGRIA2GSRHDAC8HK1IGHG1IL1BIL2ITGALKIF11LCKLYZMAOBMIFMMP12MYCNR1I3PIM1PLK1PPARDPRKACAPRKCDPRKCEPTGS2PYGLRAF1RARBRXRASLC2A1SLC2A4SP1SREBF1SYKTGFB1TNFTOP2ATP53TTR—
Genes (78): PIK3CG, DPP4, TGFBR1, HSD11B1, CASP3, MMP9, CA2, MMP8, CTSD, NOS2, MMP3, PDE4D, MAPK8, MAPK1, IGF1R, INSR, MMP1, HMGCR, KDR, GSK3B, RBP4, MAP2K1, SRC, CYP2C9, LGALS3, FGFR1, PTPN11, GSTP1, REN, NR1I2, SHBG, NR1H4, KIT, PPARG, IGF1, PLA2G2A, PTGS1, ABL1, PGR, AR, RARA, NR3C1, GCK, NR1H2, ESR1, MAPK10, PARP1, ELANE, ADAM17, GSTM1, PTPN1, AKT1, NR3C2, CYP19A1, MME, MMP2, FABP4, CDK2, EPHX2, MMP7, ACE, THRB, BCL2L1, PIK3R1, BCHE, MET, EGFR, HSP90AA1, ESR2, F10, PDE5A, PPARA, HMOX1, MAPK14, JAK2, MDM2, VDR, F2

Column: fphar-13-1027112.nxml--Symbol_1
Genes (73): FLT1, LCK, AKR1B1, TNF, RARB, SP1, BACE1, CES1, IL1B, COL1A1, ITGAL, ACTA2, MMP12, CHRM3, DHODH, SREBF1, CSNK2A1, EGF, HK1, CSF2, CYP1A2, COL7A1, GABRA1, IL2, GRIA2, CHEK1, SLC2A4, LYZ, ADH1C, CHRM2, ADH1B, BTK, PLK1, SLC2A1, FOS, TP53, PPARD, SYK, ACSL1, TOP2A, CHI3L1, FOLH1, MIF, MAOB, PRKCD, CHRM1, ARG1, CCNA2, TTR, RAF1, KIF11, CYP1A1, GABRA2, NR1I3, CDKN1A, HDAC8, PRKCE, PYGL, TGFB1, MYC, FLT4, ACHE, PTGS2, G6PC1, CDK6, PRKACA, RXRA, F7, AHCY, ALDH2, GSR, PIM1, GLUL
